Source: Rummagene, which extracts columns of genes from supplementary tables. Genes are given as human symbols even where the study used another organism, and not in the table's order.

Genes (6): CD274 GBP1 IL6 OASL TNFSF13B TSLP
Column: fmicb-09-00380.nxml--Gene_ID
Caption: Among differentially expressed genes, 7-cancer related genes were obtained including TSLP, IL6, GBP1, CD27**4**  The differentially expressed cancer-related genes curated from OMIM and Cancer Genetics. Web databases and their role has been referenced from PubMedTSLPIL6GBP1CD274TNFSF13BOASLpnpla3

Paper: PMC5859033
